Paper: PMC12547747
Gene lists read by software from the paper's tables and supplementary files (Rummagene). Names were converted to human gene symbols, whatever the organism studied; row order is not kept.

Column: ao5c04143.nxml-1-Abbreviation
Genes (5): KRAS CYP17A1 BCL2 MMP2 CDK2
